Paper: PMC7693561
Source: Rummagene, which extracts columns of genes from supplementary tables. Genes are given as human symbols even where the study used another organism, and not in the table's order.

Column: fphys-11-604241.nxml--Gene_symbol
Caption: 38 genes were chosen as the optimal heart failure signature, which was shown in **Table 1**  The 38 optimal heart failure (HF) signature genesHMGN2HMOX2SERPINA3TUBA3DECM2FREM1FCN3ZMAT1SMOC2CSDC2LCN6LUMFURINLAD1MNS1ASPNFRZBGGT5TUBA3EPDE5AISLRS1PR3SFRP4APBB3USP31SLCO4A1VSIG4KCNN3FAM58AAP3M2C15orf59BTN3A1ZDHHC16CD163SEMA4BST6GALNAC3TTC3MATN2
Genes (38): ASPN SEMA4B HMGN2 S1PR3 CCNQ ZMAT1 TUBA3D LAD1 AP3M2 USP31 CD163 MATN2 SFRP4 TUBA3E BTN3A1 PDE5A ST6GALNAC3 LUM HMOX2 ECM2 ZDHHC16 FURIN VSIG4 FRZB FREM1 SMOC2 INSYN1 MNS1 SLCO4A1 TTC3 GGT5 CSDC2 LCN6 ISLR SERPINA3 APBB3 FCN3 KCNN3
